Gene lists read by software from the paper's tables and supplementary files (Rummagene). Names were converted to human gene symbols, whatever the organism studied; row order is not kept.

Genes (348): ACTA2 ACTC1 ACTG2 ADGRE2 AIM2 AMOT AOX1 AR ARHGDIB ARHGEF1 ARPC3 B2M BATF BATF2 BHMT2 BIRC3 BMP4 BMPR1A CARD11 CARD16 CASP1 CASP3 CASP4 CASP5 CAV1 CAVIN2 CCL21 CCL3 CCL4 CCL4L2 CCL5 CCND1 CCR4 CCR5 CD2 CD247 CD27 CD274 CD28 CD300LF CD34 CD37 CD3D CD3E CD3G CD40 CD48 CD5 CD52 CD53 CD55 CD6 CD69 CD7 CD72 CD74 CD79A CD79B CD80 CD83 CD84 CD86 CD96 CDKN1A CDKN1C CFLAR CISH CLCF1 CLEC3B CLEC4E CLEC7A CNN1 CNTFR COL14A1 CRLF1 CRYAB CSF3R CTLA4 CTSB CTSS CXCL1 CXCL16 CXCL2 CXCR4 CXCR6 CYBA CYBB CYFIP2 CYP1B1 CYP3A5 DCN DHRS3 DKK1 DKK3 DOCK2 DOCK8 EBI3 ELN EML4 ENO1 EPHA3 ESR1 FBLN1 FBLN5 FCER1G FCGR1A FCGR2A FCGR3A FCGR3B FERMT3 FGF10 FHL1 FLNC FLT4 FOXP3 FSTL1 FYB1 FZD10 FZD7 GAB3 GBP1 GBP2 GBP5 GFRA1 GNLY GRB2 GSN GSTM2 GSTM3 GSTM5 GZMB HCK HCLS1 HCST HIF1A HLA-A HLA-B HLA-C HLA-DMA HLA-DMB HLA-DOB HLA-DPA1 HLA-DPB1 HLA-DQA1 HLA-DQB1 HLA-DRA HLA-DRB1 HLA-F HSPB2 HSPB3 HSPB8 ICAM1 ICAM3 ICOS IDO1 IFIH1 IFIT2 IFIT3 IFNAR2 IGF1 IGFBP5 IGFBP6 IGLL5 IKZF1 IKZF3 IL10RA IL12RB1 IL13RA1 IL1B IL21R IL27RA IL2RA IL2RB IL2RG IL4I1 IL4R IL7R INMT INPP5D IRF1 IRF4 IRF7 IRF8 ISG15 ITGA4 ITGA9 ITGAL ITGB2 ITK JAK3 JCHAIN JUND KCNA1 KCNA3 KCNAB2 KMO KYNU LAG3 LAIR1 LAPTM5 LAT2 LAX1 LCK LCP2 LDB3 LEF1 LGALS9 LILRB1 LILRB4 LMNA LMNB1 LMOD1 LOC102723407 LPAR1 LPXN LRP6 LYN LYVE1 MAOA MAP4K1 MEFV MMP1 MMP3 MMP9 MNDA MPDZ MS4A1 MYD88 MYH11 MYL9 MYLK MZB1 NBL1 NCAM1 NCF1 NCKAP1L NFKB2 NFKBIE NGEF NLRC5 NMI OASL PAG1 PAK3 PARVA PARVG PDCD1LG2 PGK1 PIK3AP1 PIK3CD PIK3CG PITPNM1 PKM PLCB2 PLCB4 PLCE1 PML POU2AF1 PREX1 PRKCB PRKCQ PSMA6 PSMB10 PSMB9 PSTPIP1 PTK2B PTPN2 PTPN22 PTPN6 PTPRC PTPRCAP RAC2 RELB RGMA RHOH RHOJ RPS6KA1 RUNX1 RUNX1T1 RUNX2 RUNX3 SAMD9L SAT1 SECTM1 SELL SERPINB9 SGCA SGCD SGCE SH2D1A SH2D2A SIRPB1 SIRPG SKAP1 SLAMF1 SLAMF6 SMAD3 SOCS1 SOCS3 SORBS1 SPI1 SPN SPP1 SPRY2 SRGN ST8SIA4 STAT1 STAT2 STAT4 STK4 SUN1 SYNM TAGLN TAP1 TAP2 TAPBP TBX5 TFRC THRA TIGIT TLN2 TLR1 TLR2 TLR8 TNC TNF TNFAIP3 TNFRSF17 TNFRSF4 TNFSF13 TNFSF13B TNIP3 TNXB TRAF1 TRAT1 TREM2 TRIP10 TSPAN8 TUBA1A TUBB2B TYROBP UBASH3A VASH1 VAV1 WAS WWTR1 ZAP70 ZBP1
Column: 41598_2025_25337_MOESM3_ESM.xlsx-Sheet1-Supplementary_Table_4_Performance_evaluation_of_348_candidate_genes_across_different_algorithms

Genes (1119): ABCA7 ABHD3 ABI3 ABI3BP ABRACL ACAP1 ACOX2 ACP5 ACSL5 ACTA2 ACTC1 ACTG2 ADA2 ADAM12 ADAM28 ADAM33 ADAM8 ADAMDEC1 ADAMTS4 ADAMTSL1 ADAMTSL5 ADCY2 ADCY6 ADD3 ADGRD1 ADGRE2 ADGRL1 ADORA2A AGAP2 AHDC1 AHNAK AIF1 AIM2 AKNA ALOX5 ALPK1 ALPK2 AMOT ANG ANGPTL1 ANGPTL4 ANGPTL7 ANK2 ANKRD13B ANKRD18A ANKRD33B ANKRD44 AOAH AOX1 APOBEC3G APOBR APOC1 APOL1 APOL2 APOL6 AR ARC ARHGAP15 ARHGAP25 ARHGAP30 ARHGAP4 ARHGAP45 ARHGAP9 ARHGDIB ARHGEF1 ARHGEF25 ARHGEF26 ARMH4 ARPC3 ARRDC5 ASAP3 ATF5 ATP1A2 ATP2B4 ATP6V1B2 B2M BANK1 BASP1 BATF BATF2 BCL2A1 BCL2L11 BCL6 BDKRB2 BEX3 BHLHA15 BHMT2 BIN2 BIRC3 BMF BMP2K BMP4 BMP7 BMPR1A BOC BOLA2B BST2 BTC BTG1 BTN2A2 BTN3A1 BTN3A2 C11orf21 C14orf132 C17orf58 C1GALT1 C1QTNF2 C1orf162 CACNA2D1 CADM2 CADM3 CALHM6 CAMK1D CAMKK1 CAPG CAPN5 CARD11 CARD16 CARMIL2 CASP1 CASP10 CASP3 CASP4 CASP5 CASQ2 CAV1 CAVIN2 CCDC3 CCDC80 CCDC88B CCDC88C CCL21 CCL3 CCL4 CCL4L1 CCL5 CCL8 CCND1 CCR4 CCR5 CD2 CD247 CD27 CD274 CD28 CD300A CD300LF CD34 CD37 CD3D CD3E CD3G CD40 CD48 CD5 CD52 CD53 CD55 CD6 CD69 CD7 CD72 CD74 CD79A CD79B CD80 CD83 CD84 CD86 CD96 CDC42SE2 CDC50B CDKN1A CDKN1C CDKN2A CDON CEACAM21 CEACAM4 CEP128 CEP152 CETP CFD CFLAR CGAS CGNL1 CHI3L1 CHI3L2 CHIT1 CHRDL1 CHST11 CHST15 CHST2 CIAO2A CIITA CILP CIMAP1B CISH CKB CLCF1 CLDN11 CLDN5 CLEC2D CLEC3B CLEC4E CLEC7A CLIP3 CMBL CMPK2 CNDP2 CNN1 CNN2 CNTFR CNTN4 CNTNAP3 CNTNAP3C COL14A1 COL21A1 COL27A1 COLEC12 CORIN CORO1A COTL1 COXFA4L3 CPNE5 CPZ CRIP2 CRLF1 CRYAB CSF2RA CSF2RB CSF3R CST7 CTDSPL CTLA4 CTRL CTSB CTSC CTSF CTSS CTSW CXCL1 CXCL10 CXCL16 CXCL2 CXCL9 CXCR3 CXCR4 CXCR6 CXorf65 CYB5R3 CYBA CYBB CYBC1 CYBRD1 CYFIP2 CYP1B1 CYP27B1 CYP3A5 CYP4B1 CYRIA CYRIB CYTIP DBN1 DCLK1 DCN DDAH2 DDX11 DDX60L DEF6 DEFB4A DEFB4B DENND2A DERL3 DES DHRS3 DKK1 DKK3 DMXL2 DNMBP DOCK10 DOCK2 DOCK8 DOK3 DPP6 DPT DPYD DPYSL3 DSCAML1 DTX3L EAF2 EBI3 ECM2 ECRG4 EDEM1 EDN3 EFHD1 EHD2 ELN EML4 EMX2 ENO1 ENTREP1 EPHA3 EPN2 EPSTI1 ERAP2 ERI1 ESR1 ETNK2 ETV7 EVC EVI2A EVI2B EYA1 EYA2 F10 FAIM2 FAM114A1 FAM78A FAT4 FBLN1 FBLN5 FBXL7 FCER1G FCGR1A FCGR2A FCGR3A FCGR3B FCHSD2 FCMR FCRL5 FERMT3 FGD3 FGF10 FGF13 FGF14 FGFBP2 FHL1 FIBIN FKBP11 FKBP9 FLNC FLRT2 FLT4 FMNL3 FMO1 FNDC1 FNDC5 FOXF2 FOXP3 FPR1 FSTL1 FUT7 FXYD1 FXYD6 FYB1 FZD10 FZD7 GAB3 GALNT12 GALNT16 GALNT17 GALNT6 GAMT GAP43 GARNL3 GAS7 GASK1A GBGT1 GBP1 GBP2 GBP4 GBP5 GCA GEM GFRA1 GGTLC2 GIMAP2 GK GMFG GMIP GNLY GPCPD1 GPR132 GPR141 GPR174 GPR183 GPR65 GPR68 GPR84 GPRC5B GPRIN3 GPSM3 GRAMD1B GRAP2 GRB2 GRK3 GSAP GSDMD GSN GSTM2 GSTM3 GSTM5 GTF3C6 GULP1 GXYLT2 GZMA GZMB GZMK GZMM HAPLN3 HCFC1R1 HCK HCLS1 HCST HDAC5 HELB HELZ2 HIF1A HLA-A HLA-B HLA-C HLA-DMA HLA-DMB HLA-DOA HLA-DOB HLA-DPA1 HLA-DPB1 HLA-DQA1 HLA-DQB1 HLA-DRA HLA-DRB1 HLA-E HLA-F HLF HOXA10 HOXA3 HOXA9 HPSE2 HRH2 HS3ST3B1 HSH2D HSPA12A HSPB2 HSPB3 HSPB6 HSPB8 HTRA3 HUNK HVCN1 ICAM1 ICAM3 ICOS IDO1 IFI16 IFI30 IFI35 IFIH1 IFIT2 IFIT3 IFITM1 IFNAR2 IGDCC4 IGF1 IGFBP5 IGFBP6 IGFLR1 IGLL5 IGSF10 IGSF6 IGSF9B IKZF1 IKZF3 IL10RA IL12RB1 IL12RB2 IL13RA1 IL17RD IL18BP IL18RAP IL1B IL21R IL27RA IL2RA IL2RB IL2RG IL32 IL4I1 IL4R IL7R INMT INPP5D INSL6 INSYN1 IPCEF1 IRAG1 IRF1 IRF4 IRF7 IRF8 IRF9 ISG15 ISG20 ISL1 ISL2 ITGA4 ITGA9 ITGAL ITGB2 ITIH5 ITK ITM2A JAK3 JAML JCHAIN JPH2 JPT1 JUND KANK2 KAZALD1 KCNA1 KCNA3 KCNAB2 KCNJ15 KCNJ2 KCP KIF21B KLHL6 KLRG1 KMO KRT13 KRT6B KRT6C KYNU LAG3 LAIR1 LAMA4 LAMB2 LAMP3 LAP3 LAPTM5 LAT2 LAX1 LCK LCP1 LCP2 LDB3 LEF1 LGALS2 LGALS9 LGI4 LGR4 LHFPL6 LILRB1 LILRB4 LIMD2 LINGO3 LIPA LMNA LMNB1 LMOD1 LOC102723407 LOC102724971 LOC105375112 LPAR1 LPXN LRFN5 LRP3 LRP6 LRP8 LRRC15 LRRC17 LRRN4CL LST1 LTB LTBP4 LY86 LY9 LYN LYVE1 LYZ MAB21L1 MACROD1 MACROD2 MAMDC2 MAN2B1 MAOA MAP1A MAP1B MAP4K1 MARCKSL1 MATK MATN2 MCOLN2 MCOLN3 MEFV MEOX2 MFAP5 MGAT4A MGLL MID1 MMP1 MMP25 MMP3 MMP9 MMRN1 MNDA MPDZ MPP2 MPZ MRGPRF MS4A1 MSRB1 MSRB3 MT1E MT1F MT2A MTHFD2 MTSS2 MUC20 MUSTN1 MX1 MYD88 MYH11 MYL9 MYLK MYO1F MYO1G MZB1 NABP1 NBL1 NBN NCAM1 NCF1 NCKAP1L NCS1 NDN NDNF NEU3 NFAM1 NFIA NFIB NFIC NFIX NFKB2 NFKBIE NGEF NICOL1 NKG7 NLGN4Y NLRC3 NLRC5 NMI NMNAT3 NOVA1 NPL NR2F2 NRCAM NTN4 NUAK1 NUMBL NUP210 NXPH3 NYNRIN OAS2 OASL OGN OLFML1 OLFML3 OSR2 OTUD7B OVCH2 P2RX5 P2RY10 P2RY13 P2RY8 PAG1 PAK3 PALM PAMR1 PARD3B PARP10 PARP12 PARP14 PARP9 PARVA PARVG PATL2 PBX1 PCBP3 PCDH18 PCDHGA12 PCED1B PCGF2 PCLO PCOLCE2 PCP4 PCSK5 PDCD1LG2 PDE4B PDE5A PDE7A PDE8B PDGFRL PDK1 PDLIM3 PDPN PDZRN4 PENK PFKFB3 PGGHG PGK1 PGM5 PGRMC1 PHEX PHGDH PHYHD1 PHYHIP PI16 PIEZO2 PIK3AP1 PIK3CD PIK3CG PILRA PIM2 PITPNM1 PITX2 PKDCC PKM PLA2G7 PLAC8 PLAC9 PLAGL1 PLCB2 PLCB4 PLCE1 PLEK PLEKHA4 PLEKHA5 PLEKHA6 PLLP PLN PLP1 PLPP1 PLPP3 PLSCR1 PLSCR4 PML PNOC POMGNT2 POU2AF1 PPIC PPP1R12B PPP1R14A PPP1R16B PPT1 PRELP PREX1 PRF1 PRICKLE1 PRICKLE4 PRIMA1 PRKCB PRKCQ PROX1 PRRG3 PRRX2 PRSS12 PRUNE2 PSD4 PSMA6 PSMB10 PSMB8 PSMB9 PSME2 PSTPIP1 PSTPIP2 PTAFR PTGER4 PTGIS PTK2B PTMS PTN PTPN2 PTPN21 PTPN22 PTPN6 PTPN7 PTPRC PTPRCAP PTPRJ PTPRS PXYLP1 PYHIN1 RAB20 RAB23 RAB27A RAC2 RADIL RAI2 RASAL3 RASL11A RASL12 RASSF4 RASSF6 RBFOX1 RBMS3 RBPMS2 REC8 RECK RELB RELN RERG RESF1 REV3L RFX5 RGMA RGS1 RHBDF2 RHOF RHOH RHOJ RIMS4 RIPOR2 RIPOR3 RNASE4 RNASET2 RNF144B RNF149 RNF166 RNF19B RNF213 ROR1 RORA RPL36A-HNRNPH2 RPS6KA1 RSAD2 RTL8C RTP4 RUNX1 RUNX1T1 RUNX2 RUNX3 S1PR4 SAA2 SALL1 SAMD9L SAMSN1 SASH3 SAT1 SBNO2 SBSPON SCAMP5 SCARA3 SCIMP SCML4 SCN3B SCN7A SCO2 SEC11C SECTM1 SEL1L3 SELENOW SELL SEMA3B SEMA3D SEMA3G SEPTIN1 SEPTIN6 SERPINA1 SERPINB1 SERPINB9 SERTM1 SFMBT2 SFRP4 SGCA SGCD SGCE SGCG SH2D1A SH2D2A SH3BGRL2 SHE SHISA6 SHISAL2A SIGLEC10 SIGLEC9 SIM1 SIRPB1 SIRPG SIT1 SKAP1 SLA SLA2 SLAMF1 SLAMF6 SLAMF7 SLAMF8 SLC15A3 SLC16A3 SLC1A3 SLC20A1 SLC22A17 SLC2A5 SLC2A6 SLC38A5 SLC39A8 SLC43A2 SLC5A3 SLC5A9 SLC6A6 SLC7A7 SLFN12L SLIT2 SLIT3 SMAD3 SMAP2 SMARCA1 SMCO4 SMO SMTNL1 SNCAIP SNCG SNX10 SNX20 SNX21 SOCS1 SOCS3 SOD2 SORBS1 SORBS2 SP100 SP110 SP140 SPAG17 SPAG4 SPARCL1 SPATC1L SPI1 SPN SPOCK1 SPOCK2 SPON2 SPP1 SPRY2 SPSB4 SPTBN1 SQOR SRD5A2 SRGAP2B SRGN SRPX SRRM3 SSC5D SSH2 ST8SIA4 STARD9 STAT1 STAT2 STAT4 STEAP1 STEAP2 STEAP3 STK17B STK32B STK4 STOM STX11 STXBP6 SUB1 SUN1 SUSD3 SUSD6 SVIL SYBU SYNGR1 SYNM SYNPO2 SYTL4 TAGLN TAP1 TAP2 TAPBP TARP TASL TBC1D10C TBX1 TBX18 TBX21 TBX3 TBX4 TBX5 TC2N TCEA3 TCEAL1 TCEAL4 TCF7 TCF7L1 TCP11L2 TEF TENT5C TFEC TFF3 TFRC TGFBR3 THEMIS THEMIS2 THRA THSD4 TIFAB TIGIT TIMP4 TIPE2 TLE2 TLN2 TLR1 TLR2 TLR8 TM4SF19 TMC6 TMC8 TMEM100 TMEM108 TMEM132C TMEM163 TMEM43 TMEM47 TMEM63C TMOD1 TNC TNF TNFAIP3 TNFAIP8 TNFRSF17 TNFRSF4 TNFSF10 TNFSF12-TNFSF13 TNFSF13 TNFSF13B TNIP3 TNNC1 TNS2 TNS3 TNXB TOB2 TP53INP1 TP53INP2 TPPP TPPP3 TRAF1 TRAF3IP3 TRAT1 TREM2 TRIB1 TRIL TRIM21 TRIM22 TRIM9 TRIOBP TRIP10 TRPM2 TSHZ1 TSKU TSPAN32 TSPAN33 TSPAN8 TTLL7 TUB TUBA1A TUBB2B TXNDC17 TYMP TYROBP UBASH3A UBD UBE2L6 UCP2 UHRF1 UNC13D USB1 UST VAC14 VASH1 VASN VAT1 VAV1 VCAM1 VIT VMP1 VNN1 VNN2 VOPP1 WARS1 WAS WDFY4 WEE1 WLS WWTR1 XAF1 ZAP70 ZBED3 ZBP1 ZBTB47 ZDHHC11 ZDHHC11B ZFYVE28 ZMYND15 ZNF101 ZNF215 ZNF267 ZNF273 ZNF277 ZNF385D ZNF423 ZNF521 ZNF703 ZNF704 ZNF831 ZSCAN18
Column: 41598_2025_25337_MOESM4_ESM.xlsx-Sheet1-Supplementary_Table_3_A_total_of_1_120_DEGs_were_identified

Paper: PMC12638995
